Paper: PMC11942491
Gene lists read by software from the paper's tables and supplementary files (Rummagene). Names were converted to human gene symbols, whatever the organism studied; row order is not kept.

Column: ijms-26-02725.nxml-Table_2-Unnamed_0
Genes (26): AR ATN1 ATXN1 ATXN10 ATXN2 ATXN3 ATXN7 CACNA1A CNBP CSTB DIP2B DMPK FGF14 FMR1 FXN GLS HTT JPH3 NOP56 NOTCH2NLC PABPN1 PPP2R2B RFC1 TBP TCF4 ZFHX3
